Paper: PMC4979143
Gene lists read by software from the paper's tables and supplementary files (Rummagene). Names were converted to human gene symbols, whatever the organism studied; row order is not kept.

Column: 12864_2016_Article_2892.nxml--Gene_symbol
Caption: differences between the expression levels in the hooded seal and the ferret brain (Table **2**)  Transcripts most highly overrepresented in the seal visual cortex compared to the ferret brainS100BOGNNEIL2HSD17B11B2MCYP4V2PON2BGNMSNTM4SF1
Genes (10): B2M BGN CYP4V2 HSD17B11 MSN NEIL2 OGN PON2 S100B TM4SF1
